Gene lists read by software from the paper's tables and supplementary files (Rummagene). Names were converted to human gene symbols, whatever the organism studied; row order is not kept.

Genes (1046): AAMP, ABCE1, ABHD14A-ACY1, ABHD14B, ABHD17A, ACD, ACOT7, ACSL5, ACTB, ACTG1, ACTN1, ADAM15, ADGRA3, ADGRE1, ADISSP, ADORA2A, ADPGK, AFG3L2, AFMID, AGFG1, AGPAT5, AHSA1, AIF1, AIMP1, AIMP2, AKAP8L, AKIRIN1, AKR1B1, ALG3, ALYREF, AMD1, AMZ2, ANKRD11, ANKRD17, ANKRD36C, ANLN, ANXA6, AP3D1, API5, APMAP, APOBEC3G, ARHGAP10, ARHGDIB, ARHGEF1, ARIH2, ARL14EP, ARPC1B, ARPC2, ARPC4, ARPC5L, ARRDC4, ASB2, ASMTL, ASTE1, ATAD3B, ATG4D, ATIC, ATP1A1, ATP2A2, ATP5F1E, ATP6V0A2, ATP6V0C, ATP6V0E2, AURKAIP1, B2M, B3GAT3, BAG1, BAG2, BATF3, BBLN, BCAT1, BCCIP, BCL2L13, BCL2L14, BCL7C, BCLAF1, BDH1, BFAR, BIN1, BIRC3, BKGD, BMS1, BNIP3, BPTF, BRD4, BRD9, BRI3BP, BSCL2, BST2, BZW2, C11orf24, C11orf58, C12orf57, C17orf58, C1D, C1orf122, C9orf78, CACNA2D4, CALD1, CALM2, CAPG, CAPRIN1, CAPZA2, CARS2, CASP3, CBR1, CBX6, CCDC124, CCDC137, CCDC144A, CCDC152, CCDC25, CCDC69, CCDC85B, CCNC, CCNG1, CCNI, CCNL1, CCT4, CD151, CD226, CD27, CD2AP, CD3G, CD40LG, CD48, CD55, CD81, CD99, CDC123, CDC34, CDC37, CDH3, CDK1, CDK11A, CDK7, CDT1, CDV3, CENPU, CENPV, CEP15, CEP55, CFAP54, CFLAR, CGAS, CHAF1A, CHCHD1, CHD1, CHD8, CHMP4B, CHN1, CHPF, CHRNA5, CHURC1, CIAO2B, CISD1, CKLF, CKS1B, CLCN7, CLDND1, CLIP1, CLN8, CLTA, CLTB, CMC1, CMTM3, CMTM8, CNN2, CNPY3, COA4, COA6, COMT, COMTD1, COPB2, COPRS, COPS2, COPS9, COTL1, COX14, COX19, COX20, COX6A1, CPSF6, CREBZF, CREM, CRLS1, CSF2, CSK, CSNK2A1, CSRP1, CST7, CSTB, CSTF2, CTCF, CTDP1, CTH, CTNNAL1, CTSC, CTU2, CYSTM1, CYTIP, DARS1, DCAF15, DCAF4, DCTN1, DCUN1D5, DDIT4, DDT, DDX1, DDX21, DDX39B, DDX3Y, DDX56, DDX59, DEMA1, DFFA, DGCR6L, DGKH, DHRS4L2, DHX9, DIAPH1, DIMT1, DIS3, DLGAP1, DMAC1, DMAC2L, DMRT2, DNAAF2, DNAJC12, DNAJC19, DNAJC2, DNAJC5, DNM1L, DPH2, DPP7, DPYD, DTD1, DTL, DUS1L, DUS3L, DUSP1, DYNLL2, DYNLT1, E2F1, E2F4, EBP, EBPL, EFHD2, EID1, EIF1AX, EIF1AY, EIF3B, EIF3D, EIF3F, EIF3I, EIF3J, EIF4G1, EIF4H, EIF5A, EIF5B, ELMO1, ELOA, ELOVL5, EMC3, EMILIN2, EMP3, ENDOD1, EPM2A, EPOP, ERAP1, ERO1A, ERP29, ESR2, ETF1, ETV7, EVL, EXOC2, EXOSC6, EXOSC7, FABP5, FAH, FAM111B, FAM120B, FAM133B, FAM162A, FAM168B, FAM241A, FBN1, FBXO5, FBXO6, FBXW9, FDFT1, FERMT3, FHL3, FKBP11, FKBP3, FKBP4, FN3KRP, FNBP4, FOS, FOXRED1, FPGS, FRMD8, FUBP1, FURIN, FXN, G0S2, G3BP2, GADD45GIP1, GALE, GALNT18, GART, GATAD1, GATAD2A, GATB, GATD3, GCSH, GEMIN7, GGCT, GGT1, GINS2, GJB2, GLA, GLMP, GLO1, GLRX5, GMPS, GNA15, GNAI2, GNB2, GNG10, GNG5, GNL3, GNPDA1, GNPNAT1, GOT2, GPR183, GPRIN3, GPX1, GRIPAP1, GRK6, GRPEL1, GRPEL2, GSPT1, GSTK1, GSTM1, GSTM3, GSTM4, GSTO1, GTF2H2, GTF2H3, GTF2IRD2, GTF3A, GTPBP4, GTPBP6, GUF1, GUK1, GYPC, GZMB, GZMH, H1-1, H1-5, H2AC13, HACD3, HAGHL, HAUS2, HAUS6, HDAC1, HDGF, HDIP1, HENMT1, HERC2, HERC5, HIC1, HIF1A, HIRIP3, HLA-B, HLA-C, HLA-DPA1, HMBS, HMGB3, HMGXB4, HMOX2, HNRNPA3, HNRNPAB, HNRNPL, HNRNPUL1, HPDL, HPS1, HRAS, HSBP1L1, HSP90B1, HSPA1A, HSPA1B, HSPA8, HSPB1, HYOU1, ICMT, ICOS, ID2, IDH2, IDS, IER3, IFI27L2, IFI44, IFI44L, IFI6, IFITM3, IFNG, IFT54, IFT57, IGFLR1, IGSF3, IL17RA, IL21, IL26, IL2RA, IL32, IMP3, IMP4, IMPDH1, INO80B, IQCE, IRAK1, IRF1, IRF7, ISCA1, ISCU, ISOC2, ITGA4, ITGB2, JAGN1, JAK1, JAKMIP1, JPT1, JTB, JUNB, KCMF1, KCNAB2, KDELR2, KDM1A, KDM5D, KDSR, KHSRP, KIAA0040, KIAA1143, KIF9, KIR3DL2, KLF6, KTN1, LAIR2, LAPTM4B, LBH, LBR, LDLRAD4, LGALS3, LGALS9, LGALSL, LIAS, LIG3, LIMD2, LIMS1, LLPH, LOC102724594, LPXN, LRRC58, LRRC59, LSG1, LSM10, LSM12, LSM6, LSP1, LST1, LTAP1, LTB, LTBR, LUC7L3, LYAR, LYRM4, LYSMD2, MAGOHB, MAK16, MAL, MALL, MAMSTR, MAN1A1, MANF, MAP2K2, MAP2K4, MAP3K8, MAP7D1, MAPK13, MARCKSL1, MARK3, MAZ, MBP, MCAT, MCCC2, MCM10, MCM2, MCM4, MCM5, MCMBP, MED1, MED16, MED4, MESP1, METRN, METTL8, MFNG, MGAT1, MIF, MIS18BP1, MKNK2, MLEC, MLLT1, MLST8, MOB3A, MOGS, MORF4L2, MPLKIP, MPND, MPRIP, MRM2, MRPL33, MRPL36, MRPL4, MRPL40, MRPS12, MRPS18B, MRPS2, MRPS21, MRPS25, MRTO4, MSC, MSH6, MSRB1, MT-CO1, MT-CO3, MT-ND4, MT1E, MT2A, MTAP, MTDH, MTHFD1L, MTHFD2, MTMR14, MTPN, MVD, MX1, MYBBP1A, MYBL2, MYDGF, MYL6, MYO1B, MZT2A, MZT2B, NAA15, NABP1, NADK, NAE1, NANS, NAP1L1, NAP1L4, NAPSA, NASP, NAT10, NBPF14, NCBP2, NCBP2AS2, NCDN, NCOR1, NCOR2, NCR3, NDST2, NDUFA12, NDUFAF3, NDUFAF8, NDUFB10, NDUFB2, NDUFB4, NEDD4L, NENF, NEXN, NFATC1, NHERF1, NIFK, NIPA2, NLN, NMB, NME1, NME2, NME4, NMRAL1, NOB1, NOL9, NOP16, NOP58, NOPCHAP1, NOTUM, NPEPL1, NPM1, NPM3, NQO2, NSD1, NSMF, NT5DC2, NTMT1, NTPCR, NUCKS1, NUDCD2, NUDT4, NUDT8, NUP210, NUP210L, NUTF2, ODC1, OGFOD1, OGFR, OPA1, ORAI2, ORC6, OSM, OTUB2, PABPC1, PABPN1, PAGE5, PAICS, PARK7, PARP1, PARP9, PASK, PCBD1, PCED1B, PCM1, PCSK7, PDCD10, PDCD2, PDCD2L, PDCD5, PDE4B, PDIA6, PDRG1, PDXK, PEBP1, PER1, PEX39, PFDN4, PGAM1, PGAM5, PGLS, PGRMC2, PHF19, PHF5A, PHGDH, PI4K2B, PIGH, PIM1, PIM3, PINX1, PIR, PLD6, PLEKHB2, PLEKHJ1, PLP2, PLXNA1, PMM2, PMPCA, PNN, PNO1, PNPT1, POFUT1, POFUT3, POLE3, POLR1B, POLR1E, POLR1G, POLR1H, POLR2B, POLR2E, POLR2F, POLR2J3, POLR2L, POLR3G, POMZP3, POP5, POP7, PPFIBP1, PPHLN1, PPIB, PPID, PPIF, PPM1M, PPP1CC, PPP1R14B, PPP1R15A, PPP4R3A, PPTC7, PRC1, PRDX5, PRELID1, PRG4, PRKAR1B, PRMT2, PRPF19, PRPF8, PRPS2, PSEN1, PSMD3, PSMG3, PTDSS1, PTER, PTGDR, PTGR3, PTPN22, PTPN6, PTPRC, PTPRCAP, PTPRK, PTRH2, PTTG1, PUDP, PUM3, PWP1, PWP2, PXMP2, PYHIN1, QDPR, RAB34, RAB5IF, RABEP2, RABL6, RAD23B, RAD51C, RALBP1, RARA, RBBP6, RBBP8, RBFA, RBM17, RBM25, RBM26, RBM38, RBM39, RCL1, RCN1, REXO4, RGCC, RGS10, RILPL2, RITA1, RMDN1, RMND1, RNASEH1, RNASET2, RNF10, RNF126, RNF187, RNF7, RNH1, RNPEP, RNPS1, RPIA, RPL12, RPL22L1, RPL26L1, RPL30, RPL34, RPL35A, RPL37, RPL39L, RPL7, RPL7L1, RPL8, RPLP1, RPRD1A, RPS15A, RPS19BP1, RPS26, RPS27, RPS3, RPS4X, RPS4Y1, RPS7, RPS8, RPUSD1, RPUSD3, RPUSD4, RRP1, RRP15, RRP1B, RRP36, RRP7A, RRP8, RRP9, RSAD1, RSL1D1, RSL24D1, RTCB, RUVBL1, S100A11, S100A6, SASH3, SATB1, SAXO2, SCAND1, SCAPER, SCARB1, SCO1, SDHA, SEC16A, SEC23B, SELENOH, SELL, SEMA4D, SEPHS2, SEPTIN11, SEPTIN6, SERPINB1, SERPINB9, SF3A1, SF3B5, SFPQ, SFT2D1, SGTA, SH2D1A, SH3BP1, SIDT2, SIRT1, SKAP1, SLA, SLAMF8, SLBP, SLC1A5, SLC25A3, SLC25A32, SLC25A33, SLC25A46, SLC27A2, SLC35F2, SLC38A2, SLC38A5, SLC39A1, SLC43A1, SLIRP, SLU7, SLX9, SMAP2, SMARCA4, SMARCA5, SMARCC1, SMARCD2, SMC1A, SMC1B, SMCHD1, SMIM3, SMIM30, SMKR1, SMNDC1, SMPDL3A, SMYD5, SNRNP25, SNRNP40, SNRNP70, SNRPD1, SNRPD3, SOCS1, SOCS3, SPACA9, SPATA33, SPDL1, SPHK1, SPINT2, SPN, SPOCK2, SPX, SQLE, SRD5A3, SRF, SRI, SRM, SRP14, SRPK1, SRRD, SRRM2, SRSF11, SRSF7, SRSF9, SSB, SSBP4, SSR3, SSR4, ST8SIA1, STAT4, STK17A, STT3B, STUB1, STX16, STXBP1, SUDS3, SUPT6H, SURF1, SURF6, SYNCRIP, SYNGR3, SYTL3, TAF11, TAF9, TARDBP, TASOR2, TCEA1, TCOF1, TCTN3, TDG, TFB2M, TFRC, TGS1, THAP4, TIAL1, TIGAR, TIGIT, TIMCC, TIMM10B, TIMM13, TIMM17A, TIMM50, TIMM8A, TLE3, TLN1, TM9SF2, TMC8, TMED3, TMEM123, TMEM165, TMEM167A, TMEM185A, TMEM208, TMEM70, TMEM97, TMOD3, TNF, TNFAIP8, TNFRSF1B, TNFSF14, TNFSF9, TNIK, TOE1, TOMM20, TOMM40, TOMM5, TONSL, TOP1, TOP2A, TOR3A, TP53BP1, TPM3, TPM4, TPR, TPRA1, TRABD, TRAF3IP3, TRAPPC10, TRIM28, TRIM47, TRMT10C, TRMT61A, TRMU, TRPS1, TSC22D4, TSLIG3A, TSPO, TSTD1, TTC32, TTC4, TUBB, TUBGCP2, TUSC2, TWF2, TXNDC17, TXNDC5, TXNL1, TXNL4A, U2AF1, UBAC1, UBALD1, UBE2C, UBE2E1, UBE2J1, UBE2L3, UBE2M, UBE2N, UBE2Q1, UBE3A, UBP1, UCK2, UCP2, UNC45A, UNG, UQCC4, UQCR11, UQCRFS1, UQCRQ, URI1, URM1, UROS, USP22, USP25, USP36, USP37, USP7, UTP18, UTY, VDAC3, WDR4, WDR43, WDR45, WDR5, WDR77, WIPF1, WWP1, XAF1, YARS2, YDJC, YME1L1, YPEL2, YRDC, ZBED1, ZBED2, ZBTB7A, ZC3H11A, ZC3H15, ZFY, ZMYND19, ZNF12, ZNF207, ZNF215, ZNF280C, ZNF286A, ZNF444, ZNF598, ZNF622, ZNF747, ZNF749, ZNRD2, ZRANB2, ZYX
Column: 41467_2022_29450_MOESM13_ESM.xlsx-T4_activated-Gene
Caption: CD79A (upregulated) and CCR7, CD80, CD86, and CCL17 (downregulated) (Fig. 6f and Supplementary Data **11**)  Supplementary Data 11

Genes (74): ACTN1, AIM2, BTN3A2, CCDC50, CCNL1, CD52, CD55, CHN1, CMTM8, CTSL, DDX3Y, DUSP1, EIF1, EIF1AY, ERN1, FHL3, FOS, GATD3, GSTM1, GYPC, HLA-B, HLA-C, HOPX, IFITM3, IGFBP4, IGFL2, IL12RB2, ITGA4, JUN, KDM5D, LIMS1, LTB, MT-CO1, MT-ND4, NDUFA12, NPW, PASK, PMAIP1, PPP4C, PRG4, PTPN13, PTTG1, PYM1, RIPOR2, RNASET2, RPL28, RPL36AL, RPS10, RPS17, RPS18, RPS26, RPS3A, RPS4X, RPS4Y1, RSRC2, S100A11, SAXO2, SCGB3A1, SLC40A1, SMAP2, SMDT1, SPC24, SRSF2, TIGIT, TMSB10, TPR, UTY, VIM, WDR54, YWHAQ, ZFY, ZNF217, ZNG1A, ZNHIT6
Column: 41467_2022_29450_MOESM13_ESM.xlsx-T4_memory-Gene
Caption: CD79A (upregulated) and CCR7, CD80, CD86, and CCL17 (downregulated) (Fig. 6f and Supplementary Data **11**)  Supplementary Data 11

Genes (34): AK8, ARID5B, CCDC144A, CENPK, COA1, DDX3Y, EIF1AY, EIF3J, FAAH2, GSTM1, GZMK, HLA-A, HLA-B, HLA-C, IQGAP2, JUNB, KDM5D, MAN2A1, MT-CO1, PASK, RNASET2, RPL13, RPL28, RPLP1, RPS18, RPS26, RPS3A, RPS4X, RPS4Y1, RPS8, SCGB3A1, SLC2A3, UBC, UTY
Column: 41467_2022_29450_MOESM13_ESM.xlsx-T4_naive-Gene
Caption: CD79A (upregulated) and CCR7, CD80, CD86, and CCL17 (downregulated) (Fig. 6f and Supplementary Data **11**)  Supplementary Data 11

Genes (525): ABCE1, ABI3, ACP1, ADGRG5, ADK, ADRM1, ADSL, AHCY, AHNAK, AIF1, AIFM1, AIG1, AKAP13, ALDOA, ANKRD12, ANXA1, ANXA6, AOAH, APBB1IP, APEX1, APOBEC3C, APOBEC3G, APP, ARB2A, ARHGDIB, ATP2B4, ATP5F1B, ATP5MC3, B2M, BATF3, BCL2, BHLHE40, BOLA3, BRIX1, BZW1, C11orf98, C15orf61, C19orf53, C1QBP, C1orf21, CACYBP, CALM3, CALR, CASP4, CCL4, CCL5, CCNB1, CCND2, CCR7, CCT2, CCT3, CCT5, CCT6A, CCT7, CCT8, CD226, CD244, CD52, CD55, CD74, CD99, CDC20, CDC42EP3, CDH1, CDH3, CDK1, CENPV, CHCHD10, CHCHD2, CHCHD4, CHD4, CISD1, CISD2, CKS2, CLEC2B, COX5A, COX6A1, COXFA4, CPT1A, CRIP1, CSF2, CST7, CSTB, CTNNA1, CTSC, CTSD, CTSH, CTSW, CYCS, CYLD, CYTIP, CZIB, D2HGDH, DDIT4, DDX18, DDX39A, DDX3X, DDX3Y, DELE1, DIMT1, DNAJA1, DNTTIP2, DPP3, DUSP1, DUSP2, DUT, DYNLT1, EBNA1BP2, ECHDC1, EED, EEF1B2, EEF1E1, EEF2, EFHD2, EIF1AX, EIF1AY, EIF2S3, EIF3D, EIF5, ELAVL1, ELOC, ENO1, ENY2, EPB41, ETV7, EXOSC8, F2R, FABP5, FAM110A, FAM241A, FARSA, FBXO22, FCGR3A, FDX1, FGFBP2, FHL3, FKBP1A, FKBP4, FLNA, FOS, FOSB, FTSJ3, FURIN, FYB1, GAB3, GALM, GAPDH, GBP2, GBP5, GEMIN6, GMNN, GMPPB, GNA15, GNG2, GNG5, GNL3, GNLY, GOLGB1, GPATCH4, GPX1, GSTM1, GSTO1, GTF2H2, GTPBP10, GZMA, GZMB, GZMH, H2AZ1, H4C3, HCST, HDX, HIF1A, HLA-A, HLA-B, HLA-C, HLA-DMB, HLA-DPA1, HLA-DPB1, HLA-DQA1, HLA-DQB1, HLA-DRA, HLA-DRB1, HLA-DRB5, HMGA1, HMGB1, HMGN2, HNRNPA1, HNRNPA2B1, HNRNPF, HOPX, HSP90AA1, HSP90AB1, HSPA1B, HSPA4, HSPA8, HSPA9, HSPD1, HSPE1, HSPH1, IDH2, IDS, IER3, IFI27L2, IFI6, IFITM3, IFNG, IFRD2, IL12RB2, IL32, ILF2, IMPDH2, IRF8, ISG20, ITGA4, ITGAL, ITGB1BP1, ITGB2, ITM2B, JAGN1, JAKMIP1, JUN, KIR2DL3, KIR3DL1, KLF6, KLRD1, KLRG1, LAGE3, LAPTM5, LARP4, LBH, LDHB, LGALS3, LIF, LITAF, LMNB1, LPXN, LRR1, LRRC14, LRRN3, LSM2, LSM4, LSP1, LTA, LYST, MAP3K8, MAST3, MBIP, MBNL1, MBP, MCM3, MDH2, MESP1, METTL21A, METTL5, MIF, MORF4L2, MRPL20, MRPL21, MRPL3, MRPL41, MRPL50, MRPL51, MRPL57, MRPL58, MRPS12, MRPS18C, MSC, MT-ND1, MT-ND4, MT-ND4L, MT1E, MT1G, MT1H, MT1X, MT2A, MTDH, MTHFD2, MVP, MX1, MYO1B, MYO1F, NAA10, NAA20, NAAA, NAPSA, NAXE, NBPF14, NDFIP2, NDUFAB1, NDUFAF4, NDUFS3, NEDD9, NIP7, NKG7, NME2, NOL7, NOLC1, NOP16, NOP56, NPM1, NQO2, NR2F6, NUCLEOLIN, NUDT8, NUF2, NUP58, OPTN, OSM, P2RY8, PABPN1, PAICS, PAIP2, PALLD, PAM16, PARP15, PCBP1, PCGF1, PCLAF, PCNA, PDAP1, PDCD5, PDF, PDHA1, PFDN2, PFDN6, PGAM1, PHB2, PHF19, PHGDH, PIM1, PLAAT3, PLAAT4, PLEK, PNRC1, PNRC2, POLR2H, POLR3H, PPA1, PPDPF, PPIA, PPP1R15A, PPP2R2B, PRC1, PRDX1, PRDX3, PRELID3B, PRF1, PRMT1, PRSS23, PSAT1, PSMA3, PSMA5, PSMB10, PSMB5, PSMB7, PSMC4, PSMD12, PSMD14, PSMG1, PSMG2, PTGES3, PTMA, PTMS, PTPN22, PTPRC, PUS3, PYHIN1, RAB13, RACK1, RAN, RANBP1, RBM8A, RCAN2, RFC5, RGS16, RNASEH2A, RNASEK, RPAIN, RPL14, RPL19, RPL22L1, RPL31, RPL37A, RPL38, RPL4, RPL41, RPL7, RPL9, RPLP0, RPS15A, RPS17, RPS18, RPS2, RPS26, RPS27, RPS4X, RPS4Y1, RPS6, RPS6KL1, RRM2, RRP15, RRP7A, RUMY2, RUNX1, S100A4, S1PR5, SAT2, SATB1, SEC13, SEC23B, SEC61B, SEMA4A, SERBP1, SERPINB1, SERPINB9, SET, SETBP1, SH3BGRL3, SHISA5, SHMT2, SKA1, SLC25A19, SLC25A5, SLC35F2, SLC38A5, SLC43A3, SLC5A6, SLCO4A1, SLFN5, SMC1A, SMIM29, SMIM3, SNAPC1, SNRPD1, SNRPD2, SNRPE, SNRPG, SNU13, SOCS3, SPAG5, SPINT2, SQOR, SRGN, SRM, SSBP1, SSRP1, STAG3, STK17B, STMN1, STOML2, STX6, SUGT1, SUPT16H, SYNE1, SYNE2, SYTL3, TARS1, TCP1, TENT5A, TGFBR3, TIGIT, TIMM10, TIMM13, TIMM17A, TIMM9, TIPARP, TIPIN, TKT, TM2D3, TMED7, TMEM120A, TMEM219, TMEM70, TMPO, TMSB10, TMSB4X, TNF, TNPO1, TOMM22, TOMM40, TOP1, TOX, TPI1, TPX2, TRAF1, TRAF3IP3, TRAF4, TRAP1, TRAPPC4, TRIR, TSC22D3, TSTD1, TUBA1B, TUBA1C, TUBB, TUBB4B, TUBG1, TXN, TYMS, UBC, UBE2C, UBE2E2, UBE2S, UBE2T, UFL1, UQCRH, UTY, VCAM1, VDAC1, VIM, WARS1, WDR77, WIPF1, XCL1, XRRA1, YBX1, YBX3, YPEL5, ZBTB4, ZFP36L1, ZFP36L2, ZNF2, ZNF593, ZNF683, ZNF706
Column: 41467_2022_29450_MOESM13_ESM.xlsx-T8_activated-Gene
Caption: CD79A (upregulated) and CCR7, CD80, CD86, and CCL17 (downregulated) (Fig. 6f and Supplementary Data **11**)  Supplementary Data 11

Genes (24): BTG2, C20orf204, EIF1AY, FOS, GBP5, GCC2, GZMK, H3-3B, HLA-B, HLA-C, ISCA1, MT-CO2, PASK, RHOH, RPLP1, RPS18, RPS26, RPS27, RPS4X, RPS4Y1, SCGB3A1, UTY, ZFP36, ZNF749
Column: 41467_2022_29450_MOESM13_ESM.xlsx-T8_naive-Gene
Caption: CD79A (upregulated) and CCR7, CD80, CD86, and CCL17 (downregulated) (Fig. 6f and Supplementary Data **11**)  Supplementary Data 11

Genes (23): CCL4, EGR1, GBP5, GNLY, GZMB, GZMH, GZMK, HLA-B, HLA-C, MGST3, MT-ND2, NEU1, NKG7, PPP1R14B, RPL11, RPL13, RPL30, RPS26, RPS3A, RPS4X, RPS4Y1, RSRP1, TAGAP
Column: 41467_2022_29450_MOESM13_ESM.xlsx-TCM_CD8-Gene
Caption: CD79A (upregulated) and CCR7, CD80, CD86, and CCL17 (downregulated) (Fig. 6f and Supplementary Data **11**)  Supplementary Data 11

Genes (40): ARPC3, CD52, CD8B, CNTRL, COLGALT2, COTL1, CST7, DDX3Y, FCGR3A, GBP5, GZMB, GZMH, GZMK, HLA-B, HLA-DPB1, IL7R, ITGB2, JUNB, KLF2, KLRD1, LY6E, MBP, N4BP3, PKD2, RNF213, RPS26, RPS27, RPS29, RPS4X, RPS4Y1, RPS8, RPS9, SLC20A1, SLC75A1, SRSF10, STOM, TIMP1, UBA1, UTY, ZBED1
Column: 41467_2022_29450_MOESM13_ESM.xlsx-TEM_CD8-Gene
Caption: CD79A (upregulated) and CCR7, CD80, CD86, and CCL17 (downregulated) (Fig. 6f and Supplementary Data **11**)  Supplementary Data 11

Genes (13): ANXA1, CTSW, GCHFR, GNLY, GZMB, GZMH, HLA-B, MT-CO1, MYL12A, PPP1R14B, RPS10, RPS4Y1, TYROBP
Column: 41467_2022_29450_MOESM13_ESM.xlsx-TMRA_CD8-Gene
Caption: CD79A (upregulated) and CCR7, CD80, CD86, and CCL17 (downregulated) (Fig. 6f and Supplementary Data **11**)  Supplementary Data 11

Genes (87): ADD3, ANP32E, ARHGEF9, ARLN, ATF5, ATP2B1, ATP5F1E, ATP5MG, B2M, BTG1, CD27, CD72, CD74, CD79B, CENPP, CIB1, CLEC2B, COCH, COTL1, DHRS9, EIF1, FCGR2B, FCRLA, FGR, FIS1, FOS, FXYD7, GABARAPL2, GPHN, GRAMD1C, GSN, HLA-DPA1, HLA-DPB1, HLA-DRA, HLA-DRB1, HLA-DRB5, IFNG, ISG20, ITM2C, JCHAIN, JUNB, KLK1, LBH, LCK, LENG1, LPIN1, LTB, LY6E, MAP4K2, MARCKS, MNDA, MRPS25, MT1X, MT2A, MYO1D, OAS1, PAPSS1, PARP15, PAWR, PCDH9, PDE4D, POLR2I, PPP1R14A, PTPRCAP, RAB29, RASA4, RASSF6, REL, RGS10, RNASET2, RNF141, RPS27, RPS4Y1, SAMD12, SERPINF1, SKAP1, SMS, STX7, SYK, TBC1D8, TEX9, TMEM179B, TTN, UCP2, UQCR11, VPREB3, WDR36
Column: 41467_2022_29450_MOESM12_ESM.xlsx-B_cells_memory-Gene
Caption: in the cohort of CVID patients and healthy controls. We obtained the transcriptome of ~**10**  Supplementary Data 10

Genes (10): ARID5B, DUSP2, HLA-B, HLA-DQA1, HLA-DQB1, MT-CO3, MT-ND6, RPS10, RPS4Y1, SLC35F5
Column: 41467_2022_29450_MOESM12_ESM.xlsx-B_cells_naive_activated-Gene
Caption: in the cohort of CVID patients and healthy controls. We obtained the transcriptome of ~**10**  Supplementary Data 10

Genes (24): B2M, CD74, COBLL1, COTL1, GBP2, HLA-B, HLA-C, HLA-DPA1, HLA-DQB1, HLA-E, IFITM1, IGLL5, ISCU, MT-CYB, MT-ND2, PGLS, PIM3, RAB31, RPLP0, RPS26, RPS27, RPS4Y1, TCL1A, YBX3
Column: 41467_2022_29450_MOESM12_ESM.xlsx-B_cells_naive-Gene
Caption: in the cohort of CVID patients and healthy controls. We obtained the transcriptome of ~**10**  Supplementary Data 10

Genes (542): AARS2, ABCC1, ABHD12, ACE, ACOT2, ACP1, ACTB, ACTG1, ADA2, ADAM15, ADAMTS14, ADD3, ADI1, ADK, ADRB2, AHNAK, AK4, ALDH16A1, ALDH1A1, ALDH2, ALOX15B, ANKRD28, ANKRD39, ANPEP, ANXA1, ANXA6, AOAH, AP5Z1, APBB2, APOE, ARHGAP24, ARHGAP26, ARL4C, ARPC2, ARSA, ASAH1, ASAP1, ASRGL1, ATF3, ATF5, ATN1, AURKAIP1, B2M, B3GALT6, BARD1, BAZ1B, BCL2A1, BCL6, BHLHE40, BLOC1S2, BLOC1S6, BNIP3, BNIP3L, BSCL2, BTG1, BTG2, C1QA, C1QB, C1QC, C5AR1, C5orf24, CALM1, CAMK1, CAPNS1, CASS4, CAT, CCL2, CCL23, CCL3, CCL3L3, CCL4, CCL4L2, CCL5, CCL8, CCNI, CCNL1, CD163, CD300C, CD37, CD40, CD47, CD52, CD59, CD63, CD68, CD74, CD81, CD83, CD9, CD99, CDC42EP3, CDC5L, CDK5RAP2, CDKN2B, CENPP, CERT1, CES1, CFL1, CIBAR1, CIMAP1B, CISD2, CISD3, CLEC12A, CLEC4A, CLEC5A, CLK1, CLTA, CLU, CNPY3, COL23A1, COL6A1, COL6A2, CPED1, CPVL, CRIM1, CRTAP, CSF3R, CSRNP1, CTSC, CTSD, CTSH, CTSL, CTSS, CTSZ, CXCL1, CXCL2, CXCL5, CYBA, CYP1B1, DAB2, DAZAP2, DCAF7, DDOST, DDX3Y, DHRS9, DNASE2, DUSP1, DUSP2, DYM, DYNLL1, ECH1, EEF1A1, EEF1AKMT3, EFHD2, EGR1, EIF1AX, EIF1AY, EIF2S2, EIF3B, EIF3J, EIF4A2, EIF4EBP3, ELOA, EML4, ENPP2, EPHB2, ERAP2, ERP29, ETV5, ETV6, EXOC3, EXOSC4, F13A1, FADS1, FAM20C, FARP2, FAS, FCER1G, FCGR1A, FCGR2B, FCN1, FCRL4, FDPS, FLII, FLNA, FMNL1, FOS, FOSB, FRMD4B, FTL, FUCA1, FXYD5, FYB1, FZD2, G0S2, GABARAPL1, GADD45B, GAPDH, GATD3, GCLM, GDF15, GIMAP8, GLMP, GM2A, GNB1, GPCPD1, GPN3, GPNMB, GPR108, GPR68, GPX1, GPX3, GPX4, GRN, GSDMD, GSN, GUSB, HCLS1, HDGF, HIF1A, HINT1, HIP1, HLA-A, HLA-B, HLA-C, HLA-DMA, HLA-DMB, HLA-DPA1, HLA-DPB1, HLA-DQA2, HLA-DQB1, HLA-DQB2, HLA-DRA, HLA-DRB1, HLA-DRB5, HLA-E, HLA-F, HM13, HS3ST1, HSD11B1, HSD17B12, HSP90AA1, HSP90AB1, HSPA1B, HSPB1, HVCN1, ID3, IDO1, IDS, IER2, IER3, IFRD1, IGFBP6, IL21R, IL3RA, IL4I1, IL7R, INSIG1, IPMK, IRF1, ITPR2, JMJD1C, JUN, JUNB, KCMF1, KCNE3, KHK, KIAA0930, KLF10, KLF2, KLF4, KLF6, KMO, KRCC1, LACC1, LAD1, LAMP1, LAMP2, LAPTM5, LASP1NB, LCP2, LDLR, LGALS2, LILRA2, LILRA5, LILRB2, LIMS1, LIPA, LITAF, LST1, LTA4H, LY96, LYN, LYZ, MAFG, MAG, MAN2B1, MAP3K8, MAPKAPK2, MAPRE2, MAST3, MED31, METTL27, MFSD12, MGLL, MGST2, MIF, MIS18BP1, MMP25, MMP9, MNDA, MRC1, MRPL14, MRPL41, MRPL54, MRPS6, MS4A7, MSLN, MT-ATP8, MT-CO2, MT-CO3, MT-CYB, MT-ND1, MT-ND3, MT-ND4, MT-ND4L, MT1E, MT2A, MYADM, MYD88, MYL6, NBPF14, NCAPH, NCF1, NDUFA11, NDUFV2, NFKBIA, NFKBIZ, NIBAN2, NOP10, NOS1AP, NOTCH2, NQO1, NR4A1, NR4A2, NUPR1, OAZ1, OAZ2, OLFML2B, OPTN, OTOA, P2RX4, P2RY6, PARP12, PARP9, PBRM1, PDCD11, PDHA1, PDLIM4, PDPN, PELI1, PFN1, PHGDH, PIK3AP1, PIM1, PITPNA, PKM, PLA2G7, PLBD1, PLD1, PLPP3, PLSCR1, PMAIP1, PMP22, PNPLA6, PNPLA8, PNRC1, POMZP3, PPP1R15A, PRDX2, PSAP, PSMA3, PSMA7, PTCH2, PTGDS, PTGER4, PTGFRN, PTPN12, PTPRF, PTTG1IP, RAB10, RAB31, RAB5IF, RAC1, RAP2B, RAPGEF1, RARRES1, RASA4, RASSF4, RBP1, RCC2, REM2, REST, RETREG2, REX1BD, RIPK2, RNASE1, RNF138, RNF213, RPL10A, RPL35A, RPL8, RPS10, RPS19, RPS2, RPS26, RPS4Y1, RPS6, RRP7A, S100A12, S100A8, S100A9, S100B, SAMSN1, SASH1, SAT1, SCAF1, SCARB1, SCPEP1, SDC2, SDC3, SDCBP, SDF2L1, SEC11C, SELENOM, SELENOP, SELENOW, SERF2, SERPINB2, SERPINF1, SERPING1, SGK1, SGPP2, SIGLEC15, SIRPB1, SIRPB2, SLC11A1, SLC12A4, SLC15A3, SLC16A10, SLC16A3, SLC1A5, SLC25A19, SLC25A6, SLC29A1, SLC30A1, SLC39A8, SLC3A2, SLC43A2, SLC5A3, SLC66A3, SLC7A11, SLCO2B1, SMARCD2, SMG6, SMOX, SNAI3, SNRPD2, SPARC, SPG7, SPRED1, SQLE, SRC, SRGN, SRSF5, ST3GAL1, ST3GAL2, STAB1, STAC, STEAP4, STK17B, STK40, STOML1, STX10, STX11, STX5, SUCLG2, SYK, TAGAP, TCN2, TDP2, TGFBI, THBS1, TIMP1, TKT, TLN1, TMED8, TMEM115, TMEM120A, TMEM176A, TMEM176B, TMEM208, TMEM219, TMEM230, TMEM259, TMEM38B, TMEM62, TNF, TNFAIP3, TNFRSF18, TNFRSF1B, TNIK, TNIP3, TPM3, TPM4, TRAF1, TRAPPC6A, TREM1, TREML4, TRIM28, TRIM56, TSPAN4, TTC39B, TTYH3, TUBA1B, TUBA4A, TUBB, TXLNB, TXN, TYMP, TYROBP, UBC, UBE2O, UBXN4, UCHL1, UROD, USP8, UTY, VASP, VAT1, VDAC1, VIM, VPS54, WDR74, WNK1, ZFP36, ZNF337, ZNF35, ZNF385A, ZNF577, ZNG1A, ZSWIM4
Column: 41467_2022_29450_MOESM12_ESM.xlsx-cDC1-Gene
Caption: in the cohort of CVID patients and healthy controls. We obtained the transcriptome of ~**10**  Supplementary Data 10

Genes (594): A1BG, ABHD16A, ACAA1, ACAT2, ACOT2, ACP5, ACSL5, ACTB, ADAMDEC1, ADAP2, ADGRE5, ADIPOR1, ADK, AHRR, AIF1, AK4, AKR1A1, ALDH1A1, ALDH2, ALDH3B1, ANKRD17, ANKRD28, ANPEP, ANXA1, ANXA6, APLP2, APOC1, APOE, APP, ARF1, ARF4, ARHGAP18, ARHGAP24, ARL4A, ARL4C, ARL6IP5, ARMCX5, ARRDC1, ASAH1, ATF3, ATP1B3, ATP5F1E, ATP6AP1, ATP6V0C, ATP6V1B2, B2M, BAZ1A, BCKDHA, BCL10, BCL11A, BCL2A1, BHLHE40, BRD10, BRF2, BSG, C1QA, C1QC, C5AR1, CALM1, CAMK1, CAPN2, CASP3, CASP7, CAT, CCDC28A, CCL2, CCL4, CCNI, CCPG1, CCRL2, CCS, CD151, CD164, CD37, CD44, CD52, CD53, CD55, CD63, CD68, CD74, CD81, CD83, CD86, CD9, CDK5RAP3, CERT1, CES1, CFD, CFL1, CHCHD6, CHI3L1, CHRNA7, CHST11, CIAO2A, CIRBP, CIRSR, CLCN6, CLEC11A, CLEC12A, CLEC2B, CLEC5A, CLHC1, CLN3, CMTM6, CNBP, CNPPD1, COL23A1, COL6A1, COL6A2, COMMD9, COPG1, CPM, CPNE3, CPNE9, CPVL, CRELD1, CSNK1D, CSTA, CSTB, CTBS, CTSD, CTSH, CTSS, CTSZ, CXCL8, CXCR4, CYB5R3, CYBRD1, CYC1, CYP1B1, CYP27A1, DAB2, DAZAP2, DCTN1, DDIT3, DDOST, DDX3Y, DECR1, DEMA1, DERA, DIXDC1, DNASE2, DOCK4, DPEP2, DUSP1, DYNLT1, DYSF, EEF1A1, EEF1AKMT3, EEF2, EIF3F, EIF3L, EIF4A2, EIF4A3, EIF4B, EIF4H, EIF5A, ELOVL1, ELOVL5, ELP5, EMC3, EMC4, EMC7, EMP1, EMP3, ENTHD1, EPHB2, EPOR, ERP29, ETV5, EWSR1, FADS1, FAIM, FAR2, FARSA, FCER1G, FCGR1A, FDX1, FGR, FKBP15, FOS, FOSB, FSAF1, FTL, FUCA1, FXYD2, FXYD6, FYTTD1, G0S2, G6PD, GAL, GAS7, GBP4, GBP5, GCA, GDF15, GGH, GK, GLA, GLB1, GLB1L, GLMP, GM2A, GNA13, GNPAT, GORASP2, GPC4, GPN3, GPNMB, GPR108, GPR183, GPR35, GPX1, GPX4, GRN, GSTK1, GSTO1, GSTP1, GUSB, H2BC12, H3-3A, HAAO, HAMP, HECTD1, HERC5, HLA-A, HLA-B, HLA-C, HLA-DMA, HLA-DMB, HLA-DPA1, HLA-DPB1, HLA-DQA2, HLA-DQB1, HLA-DRA, HLA-DRB1, HLA-DRB5, HLA-E, HLA-F, HM13, HMG20B, HMGA1, HMGCS1, HMGN3, HPSE, HSBP1L1, HSD17B12, HSD17B4, HSF1, HSPA8, HSPA9, HTATIP2, HVCN1, IER2, IFIT2, IFITM3, IL10RB, IL15RA, IL3RA, IRF1, ISCU, ITGB2, ITGB5, ITPR2, JAK1, JUN, JUNB, KCNJ10, KCNJ5, KCTD12, KDELR1, KDM5D, KLF10, KLF2, KLF4, KLHDC8B, LACC1, LAMP2, LAPTM4A, LAT2, LDAF1, LDHA, LDHB, LDLRAP1, LEPROT, LGALS1, LGALS3, LILRA2, LILRB3, LILRB4, LIMD2, LIPA, LMBRD1, LMTK1, LRPAP1, LST1, LTA4H, LTBR, LYN, LYZ, M6PR, MAN2B1, MAP3K7CL, MARCKS, MBD3, MBP, MCCC1, MCCC2, MCRIP1, MDK, MGST1, MGST2, MILR1, MIS18BP1, MKKS, MLLT1, MME, MMP9, MPDU1, MPEG1, MRC1, MREG, MRPL51, MRPL54, MRPS24, MS4A7, MSRB1, MT-ATP8, MT-CO2, MT-CO3, MT-CYB, MT-ND1, MT-ND4L, MT1F, MT1G, MT1H, MT1M, MT1X, MT2A, MTHFS, MVP, MYADM, MYD88, MYL6, NAA20, NAAA, NAF1, NAIP, NAPA, NARS1, NBN, NCK1, NDFIP1, NELL2, NEU1, NFKB1, NFKBIA, NISCH, NME4, NR4A2, NREP, NRIP3, NRP2, NRROS, NT5DC2, NUPR1, OAS1, OPTN, ORAI2, OS9, OSBPL8, P2RX4, P2RY6, P4HB, PAIP2, PAPOLA, PARD6A, PCK2, PCSK5, PDCD6IP, PDK1, PDPR, PDXDC1, PELI1, PFN1, PGD, PGK1, PGRMC1, PHACTR1, PHF6, PHGDH, PHYH, PIK3AP1, PIM1, PIM3, PLBD1, PLD3, PLEC, PLK3, PLPP3, PLXNB2, PMP22, PNPLA2, POR, PPP1R10, PPP1R11, PPP1R15A, PRCP, PRDM1, PRDX1, PRDX3, PRDX5, PRDX6, PRKAG1, PRRC2C, PRUNE2, PSAP, PSMB10, PSMB8, PSMB9, PSMC6, PSME2, PTMA, PTPN6, PTPN7, QKI, RAB20, RAB7A, RABGGTA, RAD17, RAD54L2, RARRES1, RASAL1, RASSF2, RBBP9, RDH13, REL, RFX5, RHEB, RIPK2, RNASE1, RNASET2, RNF130, RNF149, RNH1, RPA1, RPL28, RPL8, RPS4Y1, RSRP1, S100A12, S100A4, S100A8, S100A9, SAMSN1, SAP18, SARAF, SAT1, SCIN, SCPEP1, SDC2, SDCBP, SDF4, SDHC, SECISBP2L, SELENOW, SERINC1, SERINC2, SERPING1, SGK1, SGK3, SH2B2, SH3BGRL, SH3BP5, SIGLEC11, SIRPB1, SLAMF7, SLC1A5, SLC22A15, SLC29A1, SLC29A3, SLC31A2, SLC35E3, SLC39A6, SLC66A3, SLC75A1, SLMAP, SMAD7, SMCO4, SOAT1, SPATA33, SPON2, SPRED1, SPTLC1, SQSTM1, SRP9, SRSF5, STAB1, STAT3, STX10, STXBP2, SULT1A1, SUPV3L1, SYPL1, TAF13, TAF9, TAGAP, TAGLN2, TAP1, TAPBP, TARS1, TAX1BP1, TAX1BP3, TBC1D1, TBKBP1, TCN2, TECR, TENT5A, TFRC, TGFBI, TGIF1, THBS1, TIFAB, TIMP1, TKT, TM2D1, TMBIM1, TMBIM4, TMBIM6, TMED2, TMED4, TMED9, TMEM176B, TMEM230, TMEM38B, TMEM43, TMEM59, TMEM80, TMEM91, TMPO, TMSB4X, TMX4, TNFRSF14, TNFSF13, TNFSF13B, TNIK, TOM1, TPM4, TPT1, TRA2A, TREML4, TRIM69, TRMT2A, TSC22D2, TSPAN3, TSPOAP1, TSPYL2, TSTD1, TTC39B, TUBGCP6, TYROBP, UBC, UBE2D3, UBE2E2, UBL7, UBXN1, UCHL1, UPP1, UROD, VAT1, VCP, VEGFB, VIM, VMA12, VMA22, VMO1, VSIG4, VWA5A, WARS1, WDR48, WDR75, WSB1, XRCC6, YIPF3, YTHDF2, ZFAND5, ZFP36, ZNF180, ZNF385A, ZNF704, ZNG1A, ZSWIM6, ZZZ3
Column: 41467_2022_29450_MOESM12_ESM.xlsx-Macrophages-Gene
Caption: in the cohort of CVID patients and healthy controls. We obtained the transcriptome of ~**10**  Supplementary Data 10

Genes (12): FOS, GNLY, IFITM3, JUN, MT-CO1, NCR3, RPL28, RPS26, RPS3A, RPS4X, RPS4Y1, TMIGD2
Column: 41467_2022_29450_MOESM12_ESM.xlsx-MAIT_cells-Gene
Caption: in the cohort of CVID patients and healthy controls. We obtained the transcriptome of ~**10**  Supplementary Data 10

Genes (545): A1BG, A2M, ABHD14B, ABTB1, ACAA1, ACRBP, ACTMAP, ADA2, ADAM15, ADAM19, ADAMDEC1, ADD3, ADK, AKIRIN1, AKIRIN2, AKR1C1, ALDH1A1, ALG11, ALOX5AP, ANKRD28, ANKRD44, ANPEP, ANXA2R, ANXA6, AOAH, APH1A, APOBR, APOC1, APOE, APPL1, APPL2, ARF4, ARL4A, ARPC5, ARPIN, ARRDC1, ARSA, ASAH1, ATAD2B, ATF3, ATG16L2, ATP13A3, ATP1B1, ATP2A3, ATP5F1A, ATP5F1B, ATP5ME, ATP6V0C, ATP6V1F, B2M, B3GNT2, BABAM2, BAG4, BCKDHA, BHLHE40, BICD2, BLOC1S6, BLVRB, BNIP3L, BSCL2, BSG, BTD, BTG2, BTN2A1, BTN3A1, C1GALT1C1, C1QA, C1QB, C1QC, C1orf162, C2orf69, C3, C5AR1, C9orf72, CAMK1D, CAPG, CARD9, CASP1, CAT, CCDC144A, CCDC18, CCDC28A, CCL13, CCL2, CCL7, CCL8, CCNG1, CCNH, CCNI, CCNL1, CCR1, CD14, CD300LB, CD36, CD37, CD4, CD52, CD55, CD59, CD68, CD74, CD83, CDC25B, CDC42EP3, CDK9, CES1, CFD, CFL1, CFP, CHMP1B, CHMP4B, CITED2, CLCN6, CLEC10A, CLEC11A, CLEC5A, CLEC7A, CLIP1, CMTM6, CNN2, CNPY3, COL23A1, COL6A1, CORO1A, COXFA4L3, CPNE3, CPVL, CREG1, CRIM1, CRTAP, CSF1R, CSF3R, CSRNP1, CST3, CTSC, CTSD, CTSH, CTSL, CTSS, CTSZ, CXCL1, CXCL10, CXCL5, CXCR4, CYBB, CYFIP1, CYP4V2, CYTIP, DARS1, DAZAP2, DDB1, DDOST, DDX3Y, DDX43, DDX5, DECR1, DEGS1, DEMA1, DHX30, DMXL2, DNASE2, DOCK8, DPP7, DRAM2, DTNB, DUSP1, DUSP2, DYNLT5, DYSF, EEF1A1, EEF1G, EEF2, EGR1, EIF1AX, EIF1AY, EIF3E, EIF3F, EIF3H, EIF3L, EIF4B, ELP5, EML4, EPC1, EPSTI1, ERP29, ESD, EVI2B, F13A1, FADS1, FAM13A, FARSA, FCER1G, FCGR1A, FCN1, FES, FGL2, FKBP15, FKBP2, FOLR2, FOS, FOSB, FTH1, FTL, FXYD6, G0S2, GALC, GATC, GIMAP2, GIMAP4, GIMAP7, GLA, GLB1, GLRX2, GM2A, GOLGA1, GPI, GPN3, GPNMB, GPR155, GPR68, GRN, GSDME, GSTK1, GSTM1, GSTP1, GTF3C6, H1-10, HACD4, HCAR3, HCLS1, HCST, HLA-A, HLA-B, HLA-C, HLA-DMA, HLA-DMB, HLA-DPA1, HLA-DPB1, HLA-DQA1, HLA-DQA2, HLA-DQB1, HLA-DQB2, HLA-DRA, HLA-DRB1, HLA-DRB5, HLA-E, HLA-F, HMOX1, HPS3, HS3ST1, HSBP1L1, HSD17B4, HSPA9, HTRA1, ICAM2, ID2, IDH1, IER2, IFIT2, IFITM2, IFITM3, IFT74, IGF1, IL10RA, IL7R, IPO8, IRF5, IRF9, ISCU, ITGB2, JAML, JUN, JUNB, KCNMA1, KLF10, KLF2, KLF3, KLF4, KMT2E, LAIR1, LAMB2, LAPTM4A, LEKR1, LGALS1, LGALS3BP, LHPP, LILRA2, LILRA6, LILRB3, LILRB5, LIPA, LPAR6, LRP1, LRRK1, LSP1, LTA4H, LTBR, LY6E, LY86, LY96, LYZ, MAGED2, MAN2B1, MANF, MAP1LC3B, MCL1, MEF2A, MEF2C, METTL1, METTL27, MID1IP1, MMP14, MMP9, MRC2, MRPL30, MRPL54, MS4A6A, MSANTD3, MSR1, MT-ATP8, MT-CO2, MT-CYB, MT-ND1, MT-ND4L, MT1E, MT1F, MT1H, MT1X, MT2A, MX2, MYL6, MZT1, NAAA, NAGK, NAPA, NBPF14, NCF4, NDOR1, NDUFS2, NEU1, NFKBIZ, NLRP3, NOTCH2, NR3C1, NR4A1, NR4A2, NSF, NUB1, OAS1, OTULINL, OXA1L, P4HB, PABPC1, PARP1, PARP14, PATL2, PCBP1, PCED1B, PCF11, PDE4B, PDPN, PDZD11, PEBP1, PER3, PFN1, PHC3, PHLDA2, PILRA, PLAGL1, PLAUR, PLBD1, PLEC, PLXDC2, PMAIP1, PMP22, PNN, POLR2E, PPIA, PPP1R15A, PPP1R15B, PPT1, PRDX2, PRDX3, PRNP, PSAP, PSMB8, PTGER2, PTMA, QDPR, QPRT, RAB11B, RAB11FIP1, RAB1B, RACK1, RAP2B, RARA, RASA4, RBP1, RCL1, REL, RESF1, RGS18, RGS19, RGS2, RIGI, RNASE1, RNASE6, RNASET2, RNF130, RNH1, RPL10, RPL17, RPL26, RPL34, RPL35A, RPS26, RPS27, RPS3, RPS4Y1, RRP12, RRP7A, RTN2, S100A10, S100A11, S100A12, S100A6, S100A8, S100A9, S1PR2, SAT1, SC5D, SCIMP, SCPEP1, SDC2, SDF2L1, SELENOP, SERPINA1, SERPINB2, SERPINF1, SERPING1, SGK1, SH3BGRL3, SIGLEC7, SIRPB1, SIRPB2, SKA1, SLC16A7, SLC25A3, SLC25A6, SLC29A1, SLC2A9, SLC38A2, SLC39A10, SLC39A4, SLC39A8, SLC48A1, SLC6A6, SLC7A11, SMCHD1, SNAP23, SNX1, SORBS3, SPHK1, SPSB3, SRD5A3, SRGN, SRSF5, SSR3, STEAP4, STK10, STK17B, STK38L, STK4, STS, STX16, SYK, TAF13, TAF4B, TAGAP, TALDO1, TAP1, TBC1D5, TBXAS1, TCN2, TECR, TENT5A, TESC, TEX14, TGFBI, THBS1, TKT, TMEM123, TMEM138, TMEM163, TMEM176B, TMEM51, TMEM59, TMSB4Y, TMT1A, TNFAIP3, TNFAIP8, TNFSF10, TNFSF13, TNIP3, TOMM20, TOMM5, TPP1, TPT1, TRAPPC9, TRERF1, TRIM69, TSPAN4, TTC39B, TUBA1C, TXN, TXNDC17, TXNIP, UBC, UBE2E1, UBXN11, UQCRC2, UTY, VAC14, VCAN, VKORC1L1, VMO1, VSIR, WASHC2C, WBP1, YIF1A, YPEL2, ZC3H6, ZEB2, ZFP36, ZFP36L2, ZFY, ZMAT2, ZNF43, ZNF506, ZNF524, ZNF581, ZNF800, ZNF875, ZNG1A, ZSCAN26
Column: 41467_2022_29450_MOESM12_ESM.xlsx-Monocytes_classical-Gene
Caption: in the cohort of CVID patients and healthy controls. We obtained the transcriptome of ~**10**  Supplementary Data 10

Paper: PMC8975885 (part 5 of 8)
